Source: Rummagene, which extracts columns of genes from supplementary tables. Genes are given as human symbols even where the study used another organism, and not in the table's order.

Genes (121): ABCA9 ACADSB ACRBP ADGRG5 AIMP2 ALG14 AP1AR BAG1 CACNA1S CCDC188 CCDC85A CD101 CD209 CD300E CD300LG CFAP77 CPXM2 CRYGS DCSTAMP DDX19A DERA DGAT1 DHX32 DNAJC13 EPN2 ESR1 FAM149B1 FBXL16 FDPS FSCN1 GIMAP4 H4C14 HEXB IFT52 IFT81 INKA2 IQSEC3 ITGB1BP1 ITPRIPL1 JAM3 JSRP1 KIAA1191 KIN KLRK1 LAMA5 LGI1 LXN LY86 LYNX1 MCUB MCUR1 MED28 MLC1 MORN4 MOV10L1 MRPL32 MRPS27 MTERF4 MTHFD2L MVK MX1 MYO1A NAPB NCF4 NETO2 NKD2 NKPD1 NMRAL1 OTULIN P2RX5 PDE6G PI4KA PIGL PIGV PLXNB2 RABL6 RAP2A RARS1 RGS20 RGS9 RINL RMDN1 RNF186 SAPCD1 SCARB1 SCN11A SEC61A2 SERPINB6 SERPIND1 SIRPB1 SIRT5 SLC1A5 SLC25A27 SLC35E3 SLC39A6 SLC7A4 SPACA9 SPAG1 STAP1 STUM TAB1 TIGD7 TIMD4 TLR6 TMEM150B TMEM232 TMEM94 TMPRSS2 TOR1B TRIM45 TRIO UBC USP20 VASN WDR25 ZBTB48 ZNF227 ZNF277 ZNF34 ZNF394 ZNF784
Column: 12711_2025_1028_MOESM2_ESM.xlsx-TableS5-Table_S5_Summary_of_significant_MR_associations_in_blood

Genes (8): AOX1 CCDC137 DGAT1 FABP9 FUT6 HEBP1 OTOP3 SRRM5
Column: 12711_2025_1028_MOESM2_ESM.xlsx-TableS6-Table_S6_Summary_of_significant_MR_associations_in_mammary

Genes (36): ACADSB ALG14 ANKEF1 ATP5MG C1QTNF1 CCDC137 CD1A CD300LG CDH17 DERA DNAH17 GEM IFT122 INKA2 IQANK1 IQCK KIAA1191 KLRC2 LYNX1 NKD2 PAPSS2 PCLO PDHX PIGV PITRM1 POLE2 POLR1F PROC RAB12 RAP2A RMC1 SCGB2A2 STAG1 THAP8 TMEM141 TRAF3IP3
Column: 12711_2025_1028_MOESM2_ESM.xlsx-TableS7-Table_S7_Summary_of_significant_MR_associations_in_milk_cells

Genes (58): ABCA5 ABCA9 ACVR1C AK8 ANXA2 C6orf52 CA4 CCL28 CD151 CD7 CDC123 COA8 CYP3A5 DCXR DGAT1 DHX32 ERLIN1 FABP4 FBXO42 GPR37 GTPBP4 HEBP1 IFITM5 IFT122 ITFG1 KIF14 LY6E LYNX1 MAP4K3 MAPK12 MROH2B MX1 MYO6 NDUFAF3 NIPAL3 NME1 NMNAT2 NRN1 NSMF OXLD1 PDE6G PGGHG PIK3CB PLCL2 PPP6R2 RAC1 RASGRF2 RFNG RPF1 SIRT2 SLC3A1 TRAF4 TRIM46 TRIT1 UGT2A1 YPEL1 ZDHHC8 ZWINT
Column: 12711_2025_1028_MOESM2_ESM.xlsx-TableS8-Table_S8_Summary_of_significant_MR_associations_in_liver

Paper: PMC12784616
